Paper: PMC7233636
Source: Rummagene, which extracts columns of genes from supplementary tables. Genes are given as human symbols even where the study used another organism, and not in the table's order.

Column: ACTA-90-44.nxml--Gene
Caption: Thrombophilia has autosomal dominant, autosomal recessive, or X-linked inheritance (**Table 1**)  Genes associated with various forms of thrombophiliaTHPH2THPH1AT3DTHPH11THPH5, THPH6THPH10THPH3, THPH4Deficiency of B subunit of factor XIIITHPH8THPH9THPH12Congenital dysfibrinogenemia
Genes (15): FGG HRG THBD F5 SERPIND1 F9 PROS1 FGB MTHFR PLAT F2 HABP2 PROC SERPINC1 F13B

Column: ACTA-90-44.nxml--Disease
Genes (7): HRG F2 F5 F9 THBD SERPINC1 SERPIND1
